Paper: PMC4573781
Source: Rummagene, which extracts columns of genes from supplementary tables. Genes are given as human symbols even where the study used another organism, and not in the table's order.

Column: v1.xml-Table_1-Gene
Genes (7): DSCC1, HEPH, KCNH8, MYB, PPFIBP2, SPTBN2, ZNF208

Column: v1.xml-Table_2-Gene
Genes (8): DSCC1, HEPH, KCNH8, MYB, NF1, PPFIBP2, SPTBN2, ZNF208
